Source: Rummagene, which extracts columns of genes from supplementary tables. Genes are given as human symbols even where the study used another organism, and not in the table's order.

Genes (414): ABCB10, ABCB6, ABCC1, ABRAXAS2, ACO1, ACSF2, ACSL1, ACSL3, ACSL4, ACSL5, ACSL6, ACTBL2, ACTC1, ACVR1B, AGPAT3, AHCY, AIFM2, AKR1C1, AKR1C2, AKR1C3, ALB, ALDOA, ALOX12, ALOX12B, ALOX15, ALOX15B, ALOX5, ALOXE3, ALYREF, ANGPTL7, ANO6, ANXA1, ARRDC3, ASNS, ATF3, ATF4, ATG13, ATG16L1, ATG3, ATG4D, ATG5, ATG7, ATM, ATP5F1A, ATP5F1B, ATP5MC3, ATP6V1G2, AURKA, BACH1, BANF1, BAP1, BECN1, BID, BMAL1, BNIP3, BRD4, CA9, CAPG, CARS1, CASP8, CAV1, CBS, CBX3, CCL5, CCT3, CCT4, CCT5, CCT6A, CCT8, CD44, CDKN1A, CDKN2A, CDO1, CEBPG, CFL1, CFTR, CHAC1, CHMP5, CHMP6, CISD1, CISD2, CKB, CNBP, CNTNAP4, CP, CS, CXCL2, CYB5R1, CYBB, DDIT3, DDIT4, DECR1, DHX9, DLST, DNAJB6, DPP4, DPYSL2, DRD4, DRD5, DUOX1, DUOX2, DUSP1, DUT, EGFR, EGLN1, EGLN2, EIF2AK4, EIF2S1, EIF4A1, ELAVL1, EMC2, ENO2, ENPP2, EPAS1, ERH, EWSR1, FADS2, FAM120A, FANCD2, FASN, FBXW7, FH, FLT3, FSCN1, FTH1, FTL, FTMT, G0S2, G3BP1, G6PD, GABARAPL1, GABARAPL2, GABPB1, GCH1, GCLC, GCLM, GDF15, GLS2, GNB3, GOT1, GPI, GPT2, GPX2, GPX4, GSS, GSTP1, GUCY1A1, H2AC1, H2AC21, HADHA, HAMP, HAVCR1, HBA1, HDDC3, HELLS, HERPUD1, HIC1, HIF1A, HILPDA, HMGB1, HMGN1, HMOX1, HNF4A, HNRNPA1, HNRNPA3, HNRNPD, HNRNPL, HNRNPM, HP, HRAS, HSD17B11, HSF1, HSP90B1, HSPA5, HSPA9, HSPB1, IDH1, IDH2, IFNG, IL33, IL6, IREB2, ISCU, ITGA6, ITIH3, JDP2, JUN, KBTBD3, KEAP1, KHDRBS1, KIAA1614, KLHL24, KRAS, KSR2, LAMP2, LDHB, LONP1, LPCAT3, LPIN1, LRPPRC, LURAP1L, MAFG, MAP1LC3A, MAP1LC3B, MAP1LC3B2, MAP1LC3C, MAP3K5, MAP4, MAPK1, MAPK14, MAPK3, MAPK8, MAPK9, MDM2, MDM4, MIF, MIOX, MT1G, MT3, MTDH, MTOR, MUC1, MUC16, MYB, MYC, MYH10, MYH9, MYL6B, NACA, NAP1L1, NCF2, NCOA4, NEDD4, NF2, NFE2L2, NFS1, NGB, NNMT, NOLC1, NOS2, NOX1, NOX3, NOX4, NOX5, NQO1, NRAS, OTUB1, OXSR1, PANX1, PARK7, PCBP1, PCBP2, PCBP3, PCK2, PDIA3, PDIA4, PDIA6, PEBP1, PFN2, PGD, PGK1, PHKG2, PIK3CA, PLA2G6, PLIN2, PLIN4, PLXNA4, PML, POR, PRC1, PRDX1, PRDX2, PRDX6, PRKAA1, PRKAA2, PRNP, PROM2, PSAT1, PTBP1, PTEN, PTGS2, RACK1, RB1, RELA, RGS4, RIPK1, RNF113A, RPA2, RPL10, RPL13A, RPL15, RPL26, RPL30, RPL34, RPL36A, RPL38, RPL5, RPL7, RPL8, RPLP0, RPLP2, RPS13, RPS3A, RPS4X, RPS7, RPSA, RRM2, RTL1, RUFY1, RUFY3, RUVBL1, SAT1, SAT2, SCD, SCP2, SELENOS, SESN2, SETD1B, SIAH2, SIRT1, SLC11A2, SLC1A4, SLC1A5, SLC25A31, SLC2A1, SLC2A12, SLC2A14, SLC2A3, SLC2A6, SLC2A8, SLC38A1, SLC39A14, SLC39A8, SLC3A2, SLC40A1, SLC7A11, SLC7A5, SMC3, SNRPA, SNRPC, SNRPD1, SNRPD2, SNRPF, SNU13, SNX4, SOCS1, SP1, SQSTM1, SRC, SREBF1, SRSF8, SRXN1, SSBP1, STAT3, STEAP3, STMN1, STYK1, TBC1D5, TEX264, TF, TFAP2C, TFR2, TFRC, TGFBR1, TIGAR, TLR4, TMBIM4, TNF, TNFAIP3, TP53, TP63, TRIB3, TRIM28, TSC22D3, TUBA1A, TUBA4B, TUBB4A, TUBE1, TXNIP, TXNRD1, UBA1, UBC, UCHL1, ULK1, ULK2, USP44, VAPA, VAPB, VDAC1, VDAC2, VDAC3, VEGFA, VIM, VLDLR, WBP11, WIPI1, WIPI2, WTAP, WWTR1, XBP1, XRCC5, XRCC6, YAP1, YBX1, YTHDF3, YWHAB, YWHAE, YWHAG, YWHAZ, YY1AP1, ZEB1, ZFP36, ZFP69B, ZNF419
Column: Table1.XLSX-442_FRGs-Gene_Symbol
Caption: Click here for additional data file

Paper: PMC9043284
